Gene lists read by software from the paper's tables and supplementary files (Rummagene). Names were converted to human gene symbols, whatever the organism studied; row order is not kept.

Genes (136): SEC61G RBPJ CD300A SLC2A1 RAB13 FCGR2B PLAUR GSTO1 ATF5 ANGPTL4 NCF2 GPI TIMP1 LYZ IFI27 HK2 RAB31 CAPG NAMPT RGS2 ASPH ANXA2 FAM162A CLEC5A MT1E FPR3 MT1G TGFBI CXCL2 APLP2 PGAM1 UPP1 PGK1 NME1 IFITM3 PDLIM7 EIF4EBP1 MT1H P4HA1 TMSB10 ALOX5AP PLIN2 DYNLL1 CCL2 TUBA1C HILPDA BCAT1 S100A11 MT1X ACTN1 BNIP3L SLC25A37 VCAN FNDC3B HSPB1 LMNA HSPA6 CXCL3 DDIT4 SLC16A3 CD9 LGALS3 S100A4 AP1S2 ADAM8 TAGLN2 METRNL MXI1 RGCC TSPO MARCO AP2S1 RETN FBP1 ENG BLVRA G0S2 MIF ANKRD37 SERPINA1 CSTB GPNMB ZYX FN1 ERO1A CALHM6 S100A6 COXFA4L3 TREM1 FCN1 BRI3 TPI1 HMOX1 CST6 NDRG1 IL1RN VEGFA PTTG1IP TACSTD2 EREG ARLN NUPR1 ENO1 VIM EMP3 SDS LDHA MT2A BNIP3 GLUL PLAU PKM GAPDH CXCL10 ALDOA ANPEP FABP5 ADM LSP1 LGALS1 CXCL8 RALA MCEMP1 CSTA CD93 S100A10 ASGR1 RNASE1 TUBGCP2 PKIB TYMP ARHGAP18 C1orf162 SLC2A3 HSP90AA1 MT1F
Column: 40364_2024_662_MOESM1_ESM.xlsx-Sheet_1-gene

Paper: PMC11457430
